Source: Rummagene, which extracts columns of genes from supplementary tables. Genes are given as human symbols even where the study used another organism, and not in the table's order.

Genes (9): ABCG5, ABCG8, FASN, HMGCR, HMGCS1, LDLR, PCSK9, SCD, SREBF2
Column: 41467_2025_67387_MOESM6_ESM.xlsx-Suppl_Fig_6-Unnamed_1

Paper: PMC12706008
